Paper: PMC10776681
Gene lists read by software from the paper's tables and supplementary files (Rummagene). Names were converted to human gene symbols, whatever the organism studied; row order is not kept.

Column: 41525_2023_388_MOESM4_ESM.xlsx-Solved_cases-Unnamed_5
Caption: 425 probands, and made molecular diagnoses for 68.5% (291/425) of the probands (Supplementary Data **3**)  Supplemtnary Data 3
Genes (62): GUCA1A, PRPF8, EYS, TTLL5, PDE6A, RP2, PRPF31, NR2F1, RHO, EFEMP1, RLBP1, IFT140, CNGB1, RPGRIP1, TIMP3, CDH23, RCBTB1, RPGR, CHM, HMX1, IFT172, PROM1, ALMS1, MFSD8, CNGA1, MYO7A, CERKL, ADGRV1, HK1, BBS2, LRP5, ABCA4, CA4, RP1, RP1L1, TRNT1, SNRNP200, MERTK, TULP1, RS1, BEST1, IMPG1, PRPF6, POMGNT1, USH2A, CAPN5, IQCB1, CRB1, GUCY2D, PRPH2, INVS, DRAM2, RDH12, COL2A1, COL11A1, PDE6B, ROM1, CYP4V2, CEP290, IMPDH1, OFD1, KCNV2

Column: 41525_2023_388_MOESM4_ESM.xlsx-VUS-Gene
Caption: 425 probands, and made molecular diagnoses for 68.5% (291/425) of the probands (Supplementary Data **3**)  Supplemtnary Data 3
Genes (38): INPP5E, USH2A, RP1L1, IMPG1, ABCC6, CC2D2A, POC1B, RPGR, ALMS1, SAMD11, CA4, PDE6B, MFN2, PCDH15, CEP250, RP1, COL2A1, ELOVL4, ADGRV1, MKKS, COL11A1, PITPNM3, KIAA1549, BEST1, PROM1, LRP5, UNC119, RIMS1, TOPORS, EYS, NPHP4, COL18A1, FSCN2, GPR179, CEP290, CACNA2D4, CDH23, HMX1

Column: 41525_2023_388_MOESM3_ESM.xlsx-Non-coding_variants-Non-coding_disease_causing_variants_81
Caption: We developed a high-throughput sequencing panel test and achieved over **2**  Supplemtnary Data 2
Genes (41): COL11A1, PCDH15, MYO7A, OFD1, BEST1, PROM1, RPGRIP1, PEX7, USH2A, COL2A1, RPE65, BBS1, CEP290, PRDM13, GUCY2D, TMEM231, HK1, DHDDS, WFS1, BBS5, PEX6, EYS, NDP, FRMD7, PRPF31, JAG1, RPGR, GNAT2, PRPH2, ABCA4, NMNAT1, CDH23, CA4, OPA1, CLN3, PDE6C, IMPDH1, CHM, GNPTG, MTTP, BBS4

Column: 41525_2023_388_MOESM2_ESM.xlsx-All_Phenodata-Gene
Caption: This study identified 493 individuals, including 425 probands, with clinically suspected IRD (Table **1**)  Supplementary data 1
Genes (82): COL2A1, PROM1, INVS, ABCC6, CAPN5, RPGRIP1, PRPH2, NR2F1, CEP250, EYS, BEST1, POC1B, MERTK, USH2A, RHO, BBS2, TULP1, PITPNM3, MYO7A, ROM1, CNGA1, MFSD8, INPP5E, RIMS1, TOPORS, PCDH15, ABCA4, LRP5, RP2, COL18A1, RLBP1, GPR179, UNC119, SAMD11, ALMS1, SNRNP200, CYP4V2, CEP290, CACNA2D4, KCNV2, CC2D2A, IQCB1, CDH23, ELOVL4, TRNT1, GUCY2D, IFT140, CRB1, CNGB1, MFN2, ADGRV1, FSCN2, RPGR, TIMP3, EFEMP1, RP1L1, PRPF6, GUCA1A, DRAM2, TTLL5, PDE6A, RP1, PRPF8, PRPF31, HK1, KIAA1549, OFD1, NPHP4, PDE6B, RDH12, RCBTB1, POMGNT1, IMPG1, CERKL, HMX1, RS1, CA4, MKKS, CHM, IFT172, COL11A1, IMPDH1

Column: 41525_2023_388_MOESM2_ESM.xlsx-Solved_Phenodata-Unnamed_4
Caption: This study identified 493 individuals, including 425 probands, with clinically suspected IRD (Table **1**)  Supplementary data 1
Genes (65): CNGA1, IMPG1, PROM1, TULP1, ABCA4, IMPDH1, CAPN5, PITPNM3, OFD1, PRPH2, RHO, GUCA1A, CDH23, ROM1, ALMS1, GUCY2D, EFEMP1, NR2F1, LRP5, PRPF6, PRPF8, CA4, PRPF31, BEST1, MYO7A, TTLL5, IFT140, BBS2, TIMP3, IQCB1, KCNV2, IFT172, PDE6B, CYP4V2, RPGRIP1, RDH12, UNC119, RP1, COL11A1, RS1, RP2, POMGNT1, CRB1, CNGB1, RCBTB1, SNRNP200, CERKL, EYS, HK1, PDE6A, CEP290, MERTK, TRNT1, CHM, ADGRV1, HMX1, RPGR, RIMS1, RP1L1, DRAM2, INVS, USH2A, COL2A1, MFSD8, RLBP1
